Paper: PMC8249597
Source: Rummagene, which extracts columns of genes from supplementary tables. Genes are given as human symbols even where the study used another organism, and not in the table's order.

Column: 41538_2021_97_MOESM2_ESM.xlsx-Table_S1-Unnamed_3
Caption: All 121 E. coli O157:H7 isolates (Table **S1**)  Supplementary Tables S1-S8
Genes (9): ATP5PF, F10, F11, F2, F3, F5, F7, F8, F9
